Paper: PMC13621678
Source: Rummagene, which extracts columns of genes from supplementary tables. Genes are given as human symbols even where the study used another organism, and not in the table's order.

Column: 12957_2026_4445_MOESM4_ESM.docx-0-Gene
Genes (12): RAB21, E2F5, PPM1A, CCNE2, FAM167A, SYT1, SGPP1, ANK3, SNTB2, LEF1, PURB, MYCN
